Paper: PMC8286999
Gene lists read by software from the paper's tables and supplementary files (Rummagene). Names were converted to human gene symbols, whatever the organism studied; row order is not kept.

Column: DataSheet1.docx-0-Table_S1_The_thirty-three_prognostic_mRNAs_in_the_univariate_Cox_regression_analysis
Caption: Click here for additional data file
Genes (33): KLK10, PTGES, KLK6, TNS4, SCEL, TRIM29, LAMC2, CDH3, MELTF, SACK1A, ITGB4, ANO1, SNCG, FGFBP1, ANXA1, TGM2, SEMA3C, LYPD3, KRT6A, CST6, SMIM32, CLIC3, SDC4, PMEPA1, MS4A8, ANXA8, PLAU, ZNF185, SERPINE1, FN1, ITGB6, S100A2, GPR87

Column: DataSheet1.docx-2-Table_S3_Comparison_of_the_genomic_alteration_frequency_between_the_high-_and_low-risk_subgroups; pore-27-1609822.nxml--Gene_symbol; pore-27-1609822.nxml--Ensemble_ID
Caption: Click here for additional data file
Genes (7): SACK1A, SMIM32, GPR87, ANO1, KLK10, ITGB6, SERPINE1
